Source: Rummagene, which extracts columns of genes from supplementary tables. Genes are given as human symbols even where the study used another organism, and not in the table's order.

Genes (27): INPP5D, TMEM119, MBP, CD274, CD4, HLA-DRA, PROKR2, PECAM1, SLC2A5, CD163, SELPLG, MRC1, SMN1, CD74, GFAP, MX1, PTPRC, MSR1, TYROBP, MAPT, HLA-DRB1, MS4A2, FCGR1A, S100A9, SCAMP2, CD68, P2RY12
Column: 401_2024_2770_MOESM1_ESM.pdf-3-Epitope

Paper: PMC11281987
